Paper: PMC10106715
Source: Rummagene, which extracts columns of genes from supplementary tables. Genes are given as human symbols even where the study used another organism, and not in the table's order.

Column: fimmu-14-1166052.nxml--Gene
Caption: RELA/NFKB1 regulated the hub genes’ expression, playing an important role in CD8+T exhaustion ( **Table 2**)  Transcription factors upstream of Tex-related hub genesILF3RFXANKRFXAPRFX5CIITARELANFKB1ARE2F1STAT3JUN
Genes (7): CDC6 SLC16A11 CACYBP ATG10 AKT1 HSF2 ILF3

Column: fimmu-14-1166052.nxml--Key_TF
Genes (11): JUN RFXAP CIITA ILF3 STAT3 NFKB1 RELA E2F1 RFX5 RFXANK AR

Column: Table_1.xlsx-Annotation-Tex-related_gene_list
Caption: genes and 834 co-downregulated genes constituted 1435 Tex-related gene lists ( Figure 1B , **Supplementary 1**)  Click here for additional data file
Genes (1335): COL26A1 GSTO2 ACVR1 ANKRD17 ATP12A OAS3 TNFRSF10D LGMN CDC14A DNMT1 ULBP2 NAGLU PRR29 ZNF700 MLC1 IL15 CH25H TTLL3 ZNF7 GNPAT PTOV1 FBXW5 UBAP2L MPRIP OSBPL3 DNAJC30 CNNM3 ATG2A AMIGO2 SLC33A1 NUP188 TMEM161A GFPT2 CHAF1A USP28 EPRS1 WDR91 TCF20 KIAA1586 CYB5R2 NAA25 SNRPG GNG5 TUBG1 NLK MIS12 PLEKHJ1 SNN BCL9L TRIM47 ZNF215 CRYAB PHOSPHO2 SETX ZNF831 ZBTB20 MAP2K2 FABP1 CORO1A SLCO3A1 PECR SNRPA NCOA4 AASS ELP1 LZTS3 PIGM MFAP3L TRIP4 ARGLU1 PARVB BST2 GZMA ZNF256 TLK1 TBL3 PSMD13 ENO1 ACTR6 DHX29 FAM219A POR MPC1 BHLHE40 HSPA1L RPS29 MEA1 ZNF43 CD99 RIMKLB CD4 ATP6V1E1 DMPK EDC3 UTP3 MAZ MRPS9 CPQ MRGPRX4 LYSMD3 TPST2 CALML4 KCNK13 KIAA0930 MOSPD3 PELO TRAPPC1 TOE1 TESC KRT72 HSF2 GCNT4 GLS2 SUV39H1 PRXL2A SRCAP VPS37B POLDIP3 PPP1R16B PGGT1B ANKRD62 DLL1 JAKMIP1 PPP1R12C SUN2 KDM3A VWCE SIRT2 CX3CR1 DYNLT3 ZBTB10 PTX3 TTC9 TMEM41A AGK RBFOX3 YARS1 HEATR3 METTL25B BFSP1 H4C2 TMCO4 ERICH2 CSRP2 WDR59 KCNT1 PIAS2 BCL2 SPSB1 FASTKD3 HPS3 ARAF MTHFD1L FLNA COASY VPS13A GZMB GUCY2F PIGF BABAM2 AKT1 PLEKHM2 KIF21B SIPA1 MIGA2 RPS6KA1 SSH1 IKBKE IVNS1ABP IL7R MAML3 REEP5 B3GALNT2 FAM50A NHLRC3 PPP1CA DHCR7 CLNS1A SLC4A7 OSTF1 H1-10 SMARCA2 DCAF15 SRSF6 RPF2 IFI44 FBXO45 RPL19 ILF2 METTL16 CD63 TIMM23 ZSWIM7 DPP9 PNMA1 RHOT2 MBNL2 H4C6 MRM3 HADHB SATB1 NDUFAF3 ZP3 A1BG IKBKG DMRTC1 SH3TC1 TENT4B NUSAP1 POP7 SLC45A4 SCAMP2 SCYL2 HELZ2 AOC3 PI4KA FN3KRP OLFML1 C12orf42 ANXA6 IL6R HLA-DPA1 CPT1A DOCK10 ETFDH CRAT CCDC167 MRPL53 FAM24B DDX51 FAM43A TIGIT ARMC10 PPM1N ZSCAN21 ACSL5 IRAK1 PI4K2A TRIM17 PLOD2 RPS12 FUNDC1 BEX2 FUCA1 RAB27B ZFP3 MBLAC2 TOPBP1 SAMD3 CTSA GJB6 SAMD4B TCEAL6 RABGAP1L ZNF717 CCR5 GPD1L CCNA1 CCDC69 VAMP7 BPGM PCDH8 ZBTB32 NKRF GSTM3 LSM10 KLF4 FRMD7 ATXN1L NCLN SRI BLOC1S1 WAS IL20RB NPDC1 PTPN7 FBXO44 BOLA2B PLEK2 OTUB1 QSOX1 HLA-DRA GIMAP2 TMEM203 ANKMY2 MRPS27 PYCARD LTB4R ATXN2 IGF2R PKN1 HSPE1 KATNB1 ITGAX FKBP4 PPP1R10 NUS1 CD244 ARPC1A ZNF529 CTDSP1 DDRGK1 HSPA2 USP38 CCDC88C OLFM4 SAMD1 ANO9 LPAR2 NLRP1 CKAP4 BIRC6 EOMES PSMB2 C12orf75 CTNS MRPL17 MRPL14 SERF1A PIM2 EXOSC10 SOX4 CCR7 DYNC2I1 NBAS ZDHHC11 FTSJ1 TGIF1 ARF5 FAR2 ACOT7 RNF11 PLIN2 FBXL13 MSRB2 ABCD1 GTF2E1 SLC27A3 TM7SF3 PHKG1 DEPDC7 ZNF654 TGFB1 TNFRSF25 ANKRD13D RABGGTA TRPV6 ZNF841 IGSF8 MRPL36 PSMA5 SLC39A13 DMTF1 NSMCE2 GAB3 APOBEC3G TCEA3 KLF10 RTKN2 AXIN2 PFN2 CCDC7 MEF2D RPL24 IQGAP1 MPG TENT5C CYP2R1 LMO4 PGLYRP3 IL18R1 ACTN1 IL23A ZNF728 PRKD2 B3GALT6 TIMM13 ZNF560 TBCD HILPDA ARRB2 ZNF93 ZNF442 ZNF571 ORC2 MAN1C1 WFIKKN1 PAXX LYN TMEM8B CTNNBL1 MXD4 APOL6 RPL27 NHP2 FLII ZSCAN16 IL32 SART1 ZNF394 HLA-DQB1 NKG7 GGNBP2 INTS9 H4C12 KDM1A DNAAF9 DOCK2 CYP7A1 PSMB6 CCDC159 CAMK2N1 GRAMD1B ASF1A UROS RYR3 FAM177A1 BRD9 AEBP1 SLAMF7 PIGO SMG5 DAP SHPK INPPL1 TMEM219 CTLA4 NUP54 APPL2 CLIP2 PGF FAM216A CD1A LYZ TOB2 TSPAN31 ITGA6 MTMR10 MTRF1L CIZ1 OASL DDX59 OSBPL7 DOC2A RANGRF RRAS2 ZBTB2 BNIP3 ZNF669 ZNF580 LRRC73 SPAG5 PEX12 BAMBI DDX43 RUNX2 GPR63 FKBP8 SH2D2A NANS RHOF MGAT1 DDX21 WDR75 FBXO25 CEP20 POLR1E RBCK1 THOC6 SIRT7 CHD1L MCOLN3 ZIK1 FGFBP2 VWC2L C1orf56 SLC26A3 MAP3K8 CDO1 PYHIN1 SULT1A4 PM20D1 SLC9A2 ANKRD37 FCGBP ENSA ARC NRIP3 MAFK ABL1 EIF6 DSC1 INS CPNE3 HMG20A PRKACG MIDN SYT10 LAMTOR1 MLANA IGF1R INTS7 SEC31B UBE2L6 POLR1A GET4 LCN12 SLC12A9 KDM6A C11orf21 MAMLD1 NPB TLN1 ZUP1 WWP1 BICD2 NLRC3 PCGF6 PRDX5 SELENOO NXPH4 SYTL3 CCDC28A ACTN4 IL21R PRELID2 PAFAH2 ARHGAP19 LIME1 C1QTNF9 APBA3 NBEAL2 SYF2 CLSTN3 SLC18B1 PRPS1 NEFH TXNRD1 CIITA MCRIP1 SMC1A CEP97 CACYBP RUVBL1 ALPK3 PRRC1 SBF1 NPTN SKIC8 KRT7 MACF1 CCDC89 CREBRF TMEM106C FOXN2 SLC26A11 CDK2AP2 IL6ST FCHO1 LCE2B TPGS2 IRF2 GAS7 C1QC COL10A1 ZC3H18 HSPD1 RGL4 KIZ NUBP2 HSPH1 PRKCI U2AF1L4 NARF STXBP5 DAPK2 BAHD1 RCAN1 UAP1L1 RND1 RXRB PDIA4 HECTD3 ZC3H12A BLTP2 SMIM3 LOXL1 ATP6V0D1 KLHDC7A ZNF675 NAGA C1orf21 CYBA PLEKHO1 TSC22D3 TCEAL3 COXFA4L3 CLCN7 RCAN3 RNF123 RELT PDE6D ANKRD13B DNAJB4 TPCN2 ESR2 ZNF708 PPBP WNT7A SASH3 FBXO30 SAMD12 THBS3 DSEL PTDSS2 MAP2K5 CD38 RAPGEF1 TGFBR3 CENPVL2 FBXO6 KLHDC2 NXT1 FUT8 EBPL BET1L DRG1 MINK1 MTO1 IFIT3 DNAJC5 PRF1 EMP1 SYTL2 PIH1D1 NUP210 ZNF780B RASL11A WSCD1 CARMIL3 DUSP4 TXNIP CCR4 C9orf85 JAG1 POLN SH3BGRL3 MACROH2A2 MGAT4A ZNF251 LRRC23 SHKBP1 AK2 HAVCR1 CBY1 CELA2B BPIFB3 TARP TMC4 CASZ1 IL4R PSMB3 STX7 RHD NEDD8 PLAGL2 MRPL51 CLPTM1L WDR54 NIFK MX1 SPCS3 TXNDC5 MAL NFXL1 MRPL41 CSNK1G1 DPAGT1 HEATR5B WDR5B SRXN1 TP53I11 STK11IP UBXN11 SPINT2 CRIP1 SEC61A1 PLAC8 ST3GAL5 GNAI2 ELF4 OR2A25 ADA2 RBM12B IL12RB1 GTF2I ENO2 S1PR5 ZNF543 VAMP1 ATXN1 UBE3A ERMP1 GIMAP4 PRSS2 LANCL2 GIMAP7 P2RY13 DHX40 ADAM19 TRPV2 FAM156A RAB5B B4GALT5 AKAP8L SNX24 TMEM198 BICDL2 SLC25A2 LPCAT4 FBXO31 PRSS33 AKT1S1 ZACN OLFML2A STK40 TSC22D1 COPZ1 TCAP TCIRG1 SESN2 CWF19L1 PPIL3 ACTRT2 DDI2 TAS2R42 DOCK8 TAF7 KIFBP LY6E TMPRSS5 CDK6 SAMD8 TAB3 TRA2B CFAP45 GALNT7 ZNF592 ZNF747 C16orf54 ENC1 HLA-DRB1 PMEL RPL39 C21orf91 PCDHGC3 GPRASP1 ALAS1 INSR USF1 GIN1 DZIP1 RAB33A TXK ZNF683 FMNL1 TMEM42 SGCE GPR22 SGPL1 CCNF CEP72 TMEM127 SUN1 KLHL15 PPP5C NENF RNF2 MORN3 CDC6 DORIP1 PCDHA1 ZNF879 PDE7A UCKL1 TBC1D2B TIMELESS GZMM NELL2 MYO1G HIF1A DNAJB14 SLA SLAMF6 CD69 DCLRE1A TFF2 MLLT11 MED9 SLC25A22 MRPL28 ATG10 IQSEC1 NDEL1 FAM3C STK35 RSAD2 SLC16A11 CUTA ZDHHC5 ZYX ABCB7 MAP1B MSC FBXO34 TLE4 GNA15 GPRC6A PRRC2A ELOF1 HSD11B1 SPPL2A SCCPDH TWF2 ERP27 CLEC4G FBXL3 SUSD1 TECR CISD3 TULP2 CCNB1IP1 ADGRG1 NCOA6 SEC11A ANGPTL6 LITAF ZNRF1 F2R TNNT3 GLIPR2 C2orf15 PSG5 ZNF773 PDE4A CDPF1 IGLL1 EMP3 TCP11 MAGOH CD84 METRNL SNX15 HPS4 C8B MSH3 PLK2 NSDHL HBB SMC1B SLC1A4 TMEM115 RAMAC EXOC2 CMTM1 MED25 MYO5B PSAP APOL1 HIGD2A PIGP WEE1 ZNF57 CDK17 LPO CD200 TAS2R43 MTERF2 TAS2R4 CPEB2 THUMPD3 EIF3B TRERF1 ABCA5 HYOU1 MBOAT4 ZNF154 BIRC3 RPL17 RNF113A MRPL12 ARHGEF2 EIF4ENIF1 FUS IFIT1 PROKR2 NRM SGSM2 ACTR10 WDR47 NSF TRPM1 GBA2 NLRP6 ZNF329 GPR183 CLDND2 ZNF83 NAA35 MANBAL PSMC4 PHB2 GPS1 HIF1AN EDEM2 QRICH2 KMT5C HRCT1 CGAS DEFB129 PTPRD ATG9A PIGC STOML3 ZNF764 CEP164 NDUFA12 DAD1 GPR68 RALGAPB PODXL KLRB1 HERPUD1 DYNLRB1 SPON2 ADAMTS6 CORO2B CAPNS1 ZNF197 TSPAN33 NCOR2 HEATR6 LSP1 MCM2 ARSG APOBEC3D VPS36 TAS2R60 MFHAS1 PAF1 EPHX1 RTP5 UIMC1 BCAS2 PDIA6 MLEC DERL2 UBA1 NDUFAF2 ARFGAP2 TRIM22 AGPAT2 NEO1 RGPD1 ABT1 NOAZFP DDI1 IAPP SH2B1 CPD NDN PRR14 RABAC1 CST1 HMGCS1 MFAP1 CREG1 KLHDC4 NIPA1 RAI1 NDUFB1 COA8 GIPC1 ARSA BMF DGCR8 GABBR1 GLRX2 CHMP2A ALG8 TIMD4 RALA TSC2 GREB1L CHCHD3 DHRS7C PLD6 GPR137 PRELID1 STK38 KRCC1 ZDHHC2 SUCLG1 MMP21 MUC1 LIMS3 GINS2 TMEM147 PROM2 PAAF1 PLXND1 ANKFN1 RAB11B SLC22A5 TAX1BP3 RAB29 BANK1 MXD1 PPP1R37 HCST MIIP PLLP PALD1 NDUFB5 MYL2 EFHD2 GTF3C1 CAT RNLS HLA-DRB5 IDH2 HAUS4 ITGAM HDHD5 TP53I13 MAD1L1 GPM6B TUFT1 NAP1L1 NOS1AP DMXL1 RALY ZAP70 TMEM150C ZDHHC19 C15orf61 PTPN6 IFNA6 POLA2 DNAJB1 SLITRK5 CORO7 NIBAN1 ZNF141 SST MYO1F RCHY1 SERPINH1 TWNK XKR8 POP5 ZNF823 APOBEC3H ZNF789 HLA-DRB3 SLC12A4 ACTG2 RPL26 TUBE1 ZBTB25 APAF1 MTSS1 USP53 TPBG HEATR9 NAGK CTNNAL1 GLE1 OGFRL1 ZBTB17 SLA2 NUAK2 POPDC3 TRPC1 ZNF266 RPS27A SHMT2 CDKN2AIP HSD17B4 CDIPT MRPL4 DDN MOXD1 FUBP3 RIPOR2 SALL4 LIMS1 MRPL27 AAGAB DCTN2 ILK OR6M1 TOP1MT BCL2L12 TANGO2 SMARCB1 ANXA2 PIK3CA TRAT1 NPEPPS CCL4 DTL PPWD1 GNS PLEKHG5 PSMD4 MRPL13 LGALS3 HSPBAP1 NMRAL1 ERLEC1 TAB1 FMNL3 PPP3CB SGSH MMD SYCP3 EHD4 PDE2A ZW10 NUDT1 ELOVL1 MPHOSPH6 GUCD1 CSRP1 PSENEN CRYGS TMEM138 PRR5 WDR11 CSNK1G2 TOPORS TRIB2 NABP2 IER3 NAA20 ATP2B4 CLCN3 PICK1 IKZF2 CYP2E1 TNF GAB2 CCNE1 IL2 PPP1R35 S100A11 NOL3 NDC80 ADAP1 CYB5R1 RMDN3 SMYD4 HPCAL1 ZNF582 COQ3 UXS1 TYSND1 TTL SERPINI1 DNM2 SLC2A3 TMED9 SIT1 DTX2 UBXN6 PCCA LMO1 ZEB2 RAB3A SUPT20H PDCD2L ERI1 GSDMB IMPDH1 AHR GPR39 ACTR1A ZNF366 LYST RNF31 RPL34 ZBTB14 TRABD2A RWDD2B FKBP11 MMP24 DCAF6 SLC9A1 SLC16A1 DIRAS1 RAP1GAP2 WFDC12 TUT7 BUD13 GAL3ST4 NUTM2D LCMT1 PXYLP1 GLCE TERF2 CYBRD1 SIRPB2 SENP1 MAP1LC3C TXNL4A ZNF195 HERC5 TOMM34 LAG3 ZNF597 NR1H4 PDLIM7 HARS2 ZMAT1 MAGEH1 WIPF2 CD160 CDYL2 PSME1 PLXNC1 VPS45 C2orf69 COPE KCTD21 ITPRIP PTPRCAP GALNT12 SBDS KIR3DL2 CTSD TMEM230 ABHD14B SDHAF2 DOCK7 USP51 GZMH NDUFB7 LENG1 AVPR2 SSBP3 STAMBPL1 LCN15 AGPS PDCD7 NOM1 INTS1 KIF18A PPP1R3E FICD CWC27 SLC25A1 SENP8 HBG1 TTC39B C20orf203 SEC24C CPSF1 TES PCNX3 ANTXR2 USP13 UQCRFS1 RXRG PPP4C RNF130 DXO EXOC6 KCTD6 ATP13A3 CDKN1C VMA12 TXN2 SLC35G5 HLA-DQB2 ALDH3A2 PRKAR2B ARHGAP17 KLRD1 ADAM8 NR2C2 DARS1 ARG1 GDPD5 TOM1 YWHAH NME4 PDCL3 ZFP62 CD74 YKT6 BUD23 NFKBIZ TGFBRAP1 CORO1B TACO1 INSL5 XPO7 CLIC1 DPP4 TM2D1 QDPR MYBBP1A PAPSS1 IFNG HSD11B2 KHDC1 TPRKB TAS2R5 CRLS1 PDE1B SELP FAM47B ACHE CHODL KCNJ1 IMPDH2 OR52B2 ADORA2A TFE3 PIGA IFNGR2 TIAM2 FEZ1 BRMS1
